Paper: PMC12158133
Source: Rummagene, which extracts columns of genes from supplementary tables. Genes are given as human symbols even where the study used another organism, and not in the table's order.

Column: sensors-25-03436.nxml-Table_5-Code
Genes (7): C2 C3 C4A C5 C6 C7 C9
